Paper: PMC9622608
Gene lists read by software from the paper's tables and supplementary files (Rummagene). Names were converted to human gene symbols, whatever the organism studied; row order is not kept.

Column: medi-101-e29323.nxml--Target
Caption: diosgenin, isopimaric acid, stigmasterol, and beta-sitosterol, which are the main components of BZDs (Table **4**)  Results of the molecular docking of the five core genes with compounds of BZDESR1MAOANR3C1VEGFAMTOR
Genes (50): ACHE ADH1C ADRA1A ADRA1B ADRA2A ADRB1 ADRB2 AKR1B1 AR BCL2 CA2 CDK2 CHEK1 CHRM1 CHRM2 CHRM3 CHRNA7 CTRB1 DPP4 DRD1 ESR1 F2 GABRA1 GABRA3 HTR2A JUN KCNH2 LACTB LTA4H MAOA MAOB MAP2 NCOA1 NCOA2 NOS2 NOS3 NR3C1 NR3C2 PGR PLAU PON1 PPARG PRKACA PRSS1 PTGS1 PTGS2 RXRA SCN5A SLC6A2 SLC6A3

Column: medi-101-e29323.nxml--Target_1
Genes (65): ACHE ADRA1A ADRA1B ADRB2 AHR AKR1C3 ALOX5 AR BCL2 CA2 CCNA2 CDK1 CDK2 CHEK1 CHRM1 CHRM2 CHRM4 CHRNA2 CHRNA7 CYP1A2 CYP3A4 DPP4 ESR1 ESR2 F10 F2 GABRA1 GABRA2 GABRA3 GABRA5 GSK3B GSTM1 GSTM2 GSTP1 HMOX1 HTR2A INSR JUN KCNH2 LACTB LTA4H MAPK14 MAPK8 MMP1 NCOA2 NOS2 NR3C1 OPRM1 PDE3A PGR PIK3CG PIM1 PPARG PPP3CA PRKACA PRSS1 PTGS1 PTGS2 PTPN1 RXRA SELE SLC6A4 TNFSF15 VCAM1 XDH

Column: medi-101-e29323.nxml--Target_2
Genes (47): ACHE ADRA1B ADRB2 AR CA2 CCNA2 CDK2 CHEK1 CHRM1 CHRM2 CHRM3 CHRM5 CHRNA7 DPP4 ESR1 ESR2 F10 F2 F7 GABRA1 GABRA2 GSK3B KCNH2 KCNMA1 KDR LACTB MAPK14 NCOA1 NCOA2 NOS2 NOS3 NR3C1 OPRD1 OPRM1 PGR PIK3CG PIM1 PPARG PRKACA PRSS1 PTGS1 PTGS2 PTPN1 RXRA RXRB SCN5A SLC6A2

Column: medi-101-e29323.nxml--Target_3
Genes (54): ACHE ADH1C ADRA1A ADRA1B ADRA2A ADRB1 ADRB2 AKR1B1 AR CA2 CAT CDK2 CHEK1 CHRM1 CHRM2 CHRNA7 CTRB1 DPP4 ESR1 F2 FASN GABRA1 GABRA3 GSK3B HTR2A LACTB LTA4H MAOA MAOB MAPK14 MTOR NCOA1 NCOA2 NOS3 NR3C1 NR3C2 PDE3A PGR PIM1 PKIA PLA2G4A PLAU PPARG PRKACA PRSS1 PTGS1 PTGS2 RXRA SCN5A SLC6A2 SLC6A3 SOD1 TP63 VEGFA

Column: medi-101-e29323.nxml--Core_genes
Genes (5): ESR1 MAOA MTOR NR3C1 VEGFA
